Paper: PMC11871936
Gene lists read by software from the paper's tables and supplementary files (Rummagene). Names were converted to human gene symbols, whatever the organism studied; row order is not kept.

Column: ijgm-18-1047.nxml-Table_1-m6A_Regulators
Genes (5): FTO, IGF2BP3, METTL14, METTL3, YTHDF2

Column: ijgm-18-1047.nxml-Table_4-m6A_Regulators
Genes (9): FTO, IGF2BP1, LRPPRC, METTL14, METTL3, WTAP, YTHDF1, YTHDF2, YTHDF3

Column: ijgm-18-1047.nxml-Table_5-m6A_Regulators
Genes (5): METTL14, METTL3, VIRMA, WTAP, YTHDF2

Column: ijgm-18-1047.nxml-Table_6-m6A_Regulators
Genes (8): FTO, IGF2BP1, IGF2BP2, IGF2BP3, METTL3, WTAP, YTHDF1, YTHDF2
